Gene lists read by software from the paper's tables and supplementary files (Rummagene). Names were converted to human gene symbols, whatever the organism studied; row order is not kept.

Genes (10): SF3B1, EZH2, CALR, CBL, DNMT3A, MPL, TET2, ASXL1, TP53, JAK2
Column: iett-22-1406924.nxml--Gene
Caption: to contribute to disease initiation and progression. For further details on these mutations, see **Table 1**  Mutational landscape of myelofibrosis (MF), essential thrombocytopenia (ET), and polycythemia vera (PV)ETJAK2CALRMPLSF3B1TP53CBLDNMT3ATET2EZH2IDH1/2ASXL1

Paper: PMC5743003
